Paper: PMC8103215
Source: Rummagene, which extracts columns of genes from supplementary tables. Genes are given as human symbols even where the study used another organism, and not in the table's order.

Column: Table1.XLS-S2-symbol
Caption: Click here for additional data file
Genes (517): CPT2, MTHFR, CD79A, CFTR, ENPEP, MMP14, PKLR, PPARD, PLD1, DMTN, APOC2, PKD2, MLXIPL, SLC22A7, ABCG2, FGFR2, HP, TNFRSF10B, SOCS3, UGT1A3, NOD1, GALK1, HNF1A, ALB, MMP9, ALDH1A2, RGS2, DNAJB11, OPLAH, IL10, CCL3, SLC17A3, RREB1, ALDH2, AMPD3, DCDC2, IL1R1, CACNA2D3, KIT, CNTN4, ALPK1, EPO, PSTPIP1, NAT2, LCAT, DMBX1, EPB42, FCRL3, TRPM2, SLC12A1, GYPA, MAOA, CD177, SUGT1, CNMD, LILRA1, ABCC8, PRPSAP1, LMTK1, GAD1, PDXDC1, DARS2, KCNQ1, SYVN1, ACAN, ANKRD55, ABO, HPS5, TFRC, NR5A2, ARID1B, CDH4, PLAA, PTGES, ADD2, GAL, CD93, CLEC12A, SCYL1, UMOD, APRT, TNFRSF1B, CARD8, LACTB, WNT5B, ETFDH, PTK2, AQP1, ADAMTS5, LPA, PSORS1C1, AGT, THPO, HMGB1, TXNRD1, LIPC, CXCL16, SCD, CD27, JAK3, MVK, NLRP2, CCL2, ASS1, B4GALT1, RASGRP2, TXN, NGF, CREBRF, FOXA2, B2M, HNF4A, TNFRSF11B, CPS1, ABCF1, BMP2, PTPN22, TSHR, XPNPEP3, PNP, ITGAM, PPARA, SH3KBP1, CYP3A4, S100A8, BCL2, PKD2L1, IL23R, IGF1R, UGT1A9, TERT, HS3ST1, SERPINE1, GBE1, PTPRD, SLC2A9, APOA1, ACVR1B, P2RX7, UGT1A8, UGT1A6, CTSL, CD44, NFE2, ANK1, WWOX, PRL, SLC17A1, RELN, COX5A, IL2RA, TYK2, TUBB, SELE, MYD88, GCKR, PRPSAP2, APOA5, ABCB11, RHOA, PRPS1, BMPR2, IL38, KNG1, CABIN1, ADAMTS4, NRBP1, MMP2, APOB, MMP13, ALMS1, ALPL, CRP, CXCL2, SST, RAPGEF4, LACC1, APOA2, HBG2, MPL, TXNIP, DAB2, VIM, CD4, PLCB3, PON1, FLT3LG, CAT, EPHA2, CBL, CHUK, LRP6, PTGS2, TYMS, NOS2, APOE, NFKBIA, RAD52, SPTA1, HDC, ABCC4, IGFBP1, HRH2, ADAM17, KCNJ11, A1CF, P2RY6, PAX2, ADRB3, LEP, INPP5D, NOD2, NT5E, NBPF3, MAPK1, SLC37A4, HMOX1, PIK3C2A, CASP5, PHGDH, INS, MYH10, MAP3K11, KIF16B, AMPD1, S100A9, GYPC, CD160, AKR1C3, MEN1, HCK, NFAT5, KLKB1, STC1, ABCB1, JAZF1, PDGFRB, FAU, ABL1, CD14, VCAM1, TNFRSF1A, CALCB, GLS2, HDAC7, TAX1BP1, PKNOX2, SLC22A4, BDKRB2, PADI4, AKR1A1, IL17A, LTBP3, PRODH, MYH11, PFKM, UCP2, LTA, SLC2A5, IL1RAPL2, UGT1A1, MC3R, PRTFDC1, THRB, VPS45, CARMIL1, NPHP1, TXNRD2, ABCC9, ACE, CSF1, ZMYM1, SEC23B, SLC28A2, IL18, MAPK14, CASQ1, TPST1, EPHA3, VDR, ELOVL2, TREM1, HBG1, SPTB, ARNT, CASR, CD40LG, DUSP19, S100A4, HMGCR, HPRT1, DPF2, NLRP1, FGF5, IL2, MAPK8, SLCO1B1, MUC1, ATP5PF, F5, SGK1, CST3, BCL2L1, ARHGAP26, SEC61A1, CSF2, STAT3, EPOR, RBFOX1, PF4, ACADS, ITGB3, CYP2C8, ANO2, TP53, HLA-A, CASP1, LDLR, ABCA1, PRDX2, KITLG, COL2A1, COG2, ASAH2, WDR1, GATA1, SERPINB6, TET2, TUBB1, TLR2, CYP2E1, DACH1, ADA, MIF, RAPGEF3, BMP6, CYP4B1, SLC10A2, ABCG1, CLNK, MAPT, TRPA1, ACHE, ADIPOQ, JAK1, G6PD, PRKCA, PDGFRA, USP2, CLCNKB, NR1H3, RHOD, MC4R, PPARG, AMPD2, SLC6A3, CALR, MLXIP, LPXN, CHKA, ITPR1, SLC4A1, PTK2B, TFAP2A, CXCL10, FUT2, STAT5A, PTGS1, PLA2G6, PCBD1, TNF, PDZK1, SLC22A11, STAT4, FLT3, ACVRL1, ADH1B, TNFAIP6, TRAPPC11, LGALS9, IDO1, TBXAS1, INSR, TF, PHKA2, REV3L, ATXN2, CCN2, KDR, REN, HLA-C, IFNG, IL1A, BTN3A2, OTULIN, KIF3A, PANX1, RARB, HGF, MB, PRKG1, IGF1, PLAU, H2AC18, XDH, FYN, MEFV, JAK2, SELP, DCBLD2, IL3, ADSL, NRG4, SLC22A12, PPARGC1A, NLRP3, SAA1, MYOM2, INHBB, LRP2, IL1B, SLC12A3, NRXN2, NFE2L2, SYK, PYCARD, THBD, TGFB1, PRKG2, PTPN11, NPHP4, TEC, SFMBT1, CIITA, CYP4A11, SRC, ADSS2, MMP3, G6PC1, CXCL8, IL6, TNFSF11, IL12B, F2, CHKB, CD47, INHBC, ACVR2A, PFKP, G6PC3, MMP1, AKT1S1, HSP90AA1, ERC1, PRKAG2, FADS1, BAZ1B, AHR, SPP1, EGF, SLC16A9, TLR4, IL4, CETP, LPL, SLC2A6, BTN3A1, PTPRF, MYH9, NR0B2, COMT, FANCE, PYGM, RELA, C5, GCK, TNFRSF11A, IRAK4, LYN, APOC3, MICA, MAF, NLRP4, SIRT1, HNF1B, LILRA3, PTH, GPT, IRF5, RBP4, ANKH, SLC17A5, HLA-DRB1, ACADM, IGF2R, MYO9A, HFE, SLC22A1, CTSB, MYO18B, PFKL, IL1RN, POMC, IL6R, FCGR3A, PPARGC1B, IFNA1, BCAS3, IVD, MMP12, SF1, THBS1, HLA-B, RPS3, BLOC1S6, GPI, VEGFA
